Paper: PMC13799799
Source: Rummagene, which extracts columns of genes from supplementary tables. Genes are given as human symbols even where the study used another organism, and not in the table's order.

Column: v1.xml-Table_1-Gene
Genes (5): ACTB, P2RY6, P2RY4, P2RY2, P2RY1
